Gene lists read by software from the paper's tables and supplementary files (Rummagene). Names were converted to human gene symbols, whatever the organism studied; row order is not kept.

Genes (319): PRRT3 EIF2AK3 SCRN2 SLC35E1 SAC3D1 DOCK10 PTK2B ATG2B RNF4 CRYZL1 B3GNT3 LGALS1 CEBPB DOC2B USP1 IGLL5 OSBPL1A FUBP3 TEX29 THEMIS2 TNFAIP2 ANKHD1 TACSTD2 ALKBH5 MIB1 AGAP4 TCEAL4 PEX3 CSNK1D MTG2 SLC37A4 TNFRSF9 DAZAP2 BICDL2 C8orf82 S100A11 SRPX XKR5 APEH YWHAB PNPO FADS2 BTBD1 P3H1 ITIH4 MAPRE2 NDEL1 PRPSAP2 ZZZ3 SOHLH2 ATG10 MTHFS UBE2D3 PENK TYMP ABHD12 FUT5 USP3 EFHD2 TEPSIN SERPINA1 TIMMDC1 RPL39 GALNTL6 MPP1 CTSH ZFYVE1 LSP1 STPG2 AVPR2 RAB8B RAD54L2 TMEM127 PAICS ELAPOR1 OSTM1 SRFBP1 PRUNE1 ADAM8 TLR1 MUL1 JUNB TLCD3B EPB41 MYCBP TMED10 TXNIP SNX18 ZBTB7B HVCN1 LRSAM1 ZCCHC12 IL1RN CD47 SLC33A2 HDAC4 TOM1 C18orf21 S100A12 ESS2 RALA LY6G6C KCTD9 ALG2 FBXW11 UTS2 DHX38 RO60 APCS CFAP96 PHF23 SH3BP2 TBCE MAPK8IP2 GPCPD1 ZEB1 CCZ1B RPS6KB1 INSC TLR2 NUDT16 DNAJC7 SERF2 TCIRG1 NAA20 AFDN IL2RB CHMP4B TRIM24 SNRNP27 ZNF346 SETD7 MED20 RNASE2 SLC66A3 CD59 TTC3 PJA2 ABI3 CXCR1 REPIN1 ANP32A DHCR7 HPDL STMN3 CRYBG2 SMOX COX4I1 THAP11 TARM1 PTK7 NSUN6 RFX1 NEDD9 UCKL1 MAT2A MEMO1 MITD1 DDAH2 F8A1 CALCOCO2 USP7 BPI MAGED2 CYP4F3 TMEM245 SLC25A15 TAF5L CDR2L SLC35B2 CNOT3 KCTD15 GTSF1 HIKESHI MLLT1 GALK2 PDCD2 VPS35L SLC11A1 CCDC88B GAS7 FOXH1 DHX58 UBA52 CCDC200 H1-0 CPSF7 ADCK5 ZBTB7A CX3CR1 OFD1 SLPI ATL3 PGLYRP1 CHURC1-FNTB COMTD1 KCTD12 TMEM170B ALDH1B1 TERF1 PDCD1 ZFP57 CHI3L1 NT5C3A GSPT1 DPYSL2 CCDC125 SP140L SENP3 HEMGN DNAJC13 SPATC1L MYADM HRH4 HHEX ITPRIP ABTB1 COLGALT1 KYNU MORF4L2 SLC2A1 ZNF608 ZNF512B NBDY RPA2 ZDHHC6 IL4R MMAB OLFM4 CD69 LLPH REL APOOL SLC61A1 TBCA OGFRL1 HPF1 PCSK7 LMO7 BCR MAN2A1 SCPEP1 ENTPD1 COG6 OSBPL9 SHKBP1 PGM2L1 MRPS34 RPS29 TMEM263 SGCD MS4A14 CARMIL2 EEF2K RHOH TNFRSF10C APAF1 NACA LUC7L3 POLR3D IRF5 NAP1L1 COMMD9 SAMHD1 TTC1 ZNF407 SCARB2 LILRA2 ATP2C2 HSPBAP1 QSOX1 EIF6 RFPL2 MS4A7 RAB19 ITGAX ARID5A ENO2 ZFYVE21 ZNF395 ZNF845 TMEM167A B4GALT1 PLD3 TYW5 CLEC4D FUT3 EXOC4 PIAS1 CPQ MECR IKZF1 FBP1 BLMH LMAN2L HDAC2 LRRC8C CASP3 APOB GABBR1 BET1L VTN RNF185 MTCH1 TNIK CARD16 EHBP1L1 GTF2E2 PDSS1 MAP4K5 PRG2 NUDT2 BTNL8 QRFP STXBP2 LYSET LTF CSNK1A1 ANKRD36
Column: mmc4.xlsx-table_s4_en_features-Gene

Paper: PMC10829797
